Paper: PMC8052137
Source: Rummagene, which extracts columns of genes from supplementary tables. Genes are given as human symbols even where the study used another organism, and not in the table's order.

Column: 5552532.f1.docx-0-Title; ECAM2021-5552532.nxml--Protein
Caption: The detailed documents are available in the Supplementary Materials  Click here for additional data file
Genes (5): MMP9, TNF, MAPK1, LCN2, PTGS2
